Paper: PMC9019900
Gene lists read by software from the paper's tables and supplementary files (Rummagene). Names were converted to human gene symbols, whatever the organism studied; row order is not kept.

Column: MOL2-16-1625-s011.docx-1-Gene
Caption: The primer sequences for all genes analysed in this study are listed in Table **S3**  Table S1. Clinical characteristics of oral cell lines. Table S2. Analysis of the gene‐disease association and the number of publications (data retrieved from MalaCard). Table S3. RT‐qPCR primers used in this study  Click here for additional data file
Genes (13): BIRC5 CCN1 CCN2 CDH2 DSC3 DSG1 DSG3 DSP PKP1 SNAI1 TBX5 TWIST1 YAP1
